Paper: PMC5760284
Gene lists read by software from the paper's tables and supplementary files (Rummagene). Names were converted to human gene symbols, whatever the organism studied; row order is not kept.

Column: nihms885107.nxml--Unnamed_0
Caption: **Table 2**  Germline pathogenic variants (PV) prevalence by type of familial patient (patients meeting Familial Pancreatic Cancer [FPC] criteria vs familial Non-FPC), categorized by genes associated and not associated with PDAC. Genes with no PV included APC, BMPR1A, BRIP1, CDH1, CDK4, EPCAM, MLH1, MSH6, PTEN, RAD51C, RAD51D, SMAD4, STK11, and TP53NAll GenesGenes Associated with PDACATMBRCA1BRCA2CDKN2A (p16)MSH2PALB2PMS2Subtotal*Genes Not Associated with PDACBARD1CHEK2MUTYH/MYHNBNSubtotal
Genes (9): BARD1, PMS2, PALB2, MSH2, CHEK2, BRCA2, BRCA1, ATM, NBN

Column: NIHMS885107-supplement-Supplementary___Appendix__online_only_material__etc__.docx-0-Unnamed_0
Caption: **Supplemental Table 1**
Genes (19): BARD1, CDK4, RAD51D, RAD51C, APC, STK11, MSH2, BRIP1, PALB2, MLH1, BRCA1, MSH6, TP53, BMPR1A, CHEK2, PMS2, NBN, SMAD4, CDH1

Column: NIHMS885107-supplement-Supplementary___Appendix__online_only_material__etc__.docx-1-Gene
Caption: **Supplemental Table 1**
Genes (23): SMAD4, EPCAM, RAD51C, BRCA2, ATM, MLH1, MSH2, STK11, PALB2, TP53, BRIP1, RAD51D, PMS2, BMPR1A, APC, BARD1, CDK4, PTEN, CDH1, NBN, CHEK2, MSH6, BRCA1
